Paper: PMC12891060
Gene lists read by software from the paper's tables and supplementary files (Rummagene). Names were converted to human gene symbols, whatever the organism studied; row order is not kept.

Column: 13402_2026_1173_MOESM8_ESM.xlsx-Hoja1-Taqman_probes
Genes (16): ANKRD1, CCN1, CCN2, EGR1, FGF2, FGFR1, GAPDH, LATS1, LATS2, MST1, SRC, STAT6, STK3, STK4, WWTR1, YAP1

Column: 13402_2026_1173_MOESM9_ESM.xlsx-Hoja1-Unnamed_6
Genes (2419): AACS, AADAT, AATF, ABCA13, ABCA4, ABCC12, ABCC4, ABCC6, ABCD1, ABHD16B, ABHD6, ABI3BP, ABITRAM, ACACA, ACAP1, ACAT1, ACAT2, ACBD6, ACER3, ACMSD, ACOT8, ACP5, ACTC1, ACTG2, ACTL6A, ACTN2, ACTR1B, ACTR8, ACY1, ADA, ADAM32, ADAMTS13, ADAMTS17, ADAMTSL1, ADAP1, ADCYAP1R1, ADGRE2, ADGRE3, ADGRG1, ADGRL2, ADGRL3, ADHFE1, ADI1, ADRA1D, ADRA2B, ADRM1, ADSL, ADSS1, ADSS2, AEN, AFAP1L1, AFF4, AGAP3, AGPAT4, AGT, AGTR2, AHCY, AIMP2, AK2, AK7, AKNA, AKR1C2, AKT1S1, ALDH16A1, ALDH1A1, ALDH1L1, ALDH1L2, ALDH4A1, ALG12, ALOX15, ALX1, AMACR, AMDHD1, AMMECR1L, AMN, AMPD3, ANAPC15, ANG, ANGEL1, ANK2, ANKEF1, ANKRD13A, ANKRD24, ANKRD27, ANKRD30B, ANKS1A, ANKUB1, ANLN, ANO4, ANO5, ANO6, ANP32E, ANXA4, ANXA6, AP1B1, AP1S3, AP2A1, AP3B1, AP4B1, AP5S1, APBA1, APBA3, APBB1, APBB3, APEX2, APOA4, APOBEC3A, APOBEC3D, APOF, APOL2, APOL6, APOOL, AQP8, ARAF, ARHGAP11B, ARHGAP25, ARHGAP42, ARHGDIA, ARHGEF1, ARHGEF11, ARHGEF19, ARHGEF28, ARHGEF33, ARHGEF38, ARHGEF4, ARK2C, ARL16, ARL17B, ARL2BP, ARMC2, ARMC6, ARMC7, ARMCX1, ARMCX3, ARMCX6, ARPC4-TTLL3, ARPP21, ARRB1, ARSL, ART3, ARV1, ARVCF, ASF1A, ASF1B, ASGR2, ASNS, ASPHD1, ASTE1, ASTL, ATAD3B, ATF5, ATG101, ATG16L1, ATL3, ATP13A3, ATP1B1, ATP23, ATP2B1, ATP2C2, ATP4B, ATP5F1A, ATP6V0E2, ATP7A, ATP8B1, ATPSCKMT, ATRNL1, ATXN3, AUNIP, AURKA, AVEN, AVIL, B3GAT1, B3GNT5, B4GALT4, B4GALT7, BAD, BAHCC1, BAMBI, BBS10, BBS4, BBS5, BBS9, BCAS1, BCCIP, BCDIN3D, BCKDK, BCL11B, BCL2, BCL7B, BCL7C, BCLAF3, BCS1L, BDNF, BEGAIN, BEND5, BEND7, BEST1, BHLHE40, BICC1, BICD2, BIRC5, BMP1, BMP6, BMX, BORCS6, BORCS7, BPHL, BPI, BSDC1, BTBD19, BTBD8, BTD, BTG3, C11orf65, C11orf91, C12orf56, C19orf33, C19orf47, C1QL1, C1QL2, C1QTNF6, C1orf122, C1orf167, C1orf174, C1orf21, C1orf54, C1orf94, C2orf68, C3orf70, C6orf136, C6orf52, C8orf33, C8orf34, C8orf89, CA2, CABP2, CACFD1, CACNB4, CACNG2, CACNG5, CACNG6, CALCA, CALM1, CAND2, CARMIL2, CARNS1, CASP12, CASTOR2, CATSPER4, CATSPERH, CAV1, CAVIN3, CBR1, CBY2, CCAR2, CCBE1, CCDC112, CCDC121, CCDC137, CCDC154, CCDC160, CCDC174, CCDC18, CCDC28B, CCDC34, CCDC51, CCDC63, CCDC71L, CCDC81, CCK, CCL19, CCL20, CCL24, CCL3L3, CCL4L2, CCL5, CCM2L, CCN2, CCNA2, CCNF, CCRL2, CD209, CD247, CD320, CD36, CD53, CD6, CD83, CDC20, CDC25B, CDC42BPB, CDC6, CDC7, CDC73, CDCA3, CDCA5, CDCP2, CDH10, CDH24, CDH6, CDH9, CDHR3, CDIN1, CDK18, CDKN1A, CDKN2AIP, CDKN2C, CDKN2D, CDKN3, CDR2L, CDRT15L2, CDS2, CEACAM20, CEACAM21, CELA1, CEMIP, CEND1, CENPB, CENPE, CENPM, CENPP, CENPT, CEP131, CEP152, CEP41, CEP57L1, CEP97, CFAP107, CFAP141, CFAP20DC, CFAP61, CFAP68, CFAP73, CFD, CFDP1, CFTR, CGA, CGAS, CGB2, CGB5, CH25H, CHCHD1, CHCHD3, CHCHD4, CHEK1, CHERP, CHML, CHMP7, CHORDC1, CHP2, CHRAC1, CHRDL1, CHRM3, CHRNA4, CHRNA5, CHRNA7, CHST13, CHST14, CHTOP, CHURC1-FNTB, CIAO3, CIART, CIMAP1B, CIMAP2, CINP, CIP2A, CIRBP, CIT, CKAP2, CKS2, CLASP2, CLCF1, CLCN1, CLDN10, CLDN14, CLDN19, CLDN3, CLDN4, CLDN9, CLEC11A, CLEC4A, CLEC4G, CLIC5, CLK4, CLN5, CLN6, CLRN3, CLTCL1, CMPK2, CMSS1, CMTM8, CNBD2, CNGA1, CNGA4, CNIH2, CNOT1, CNST, CNTN2, COBLL1, COG3, COG6, COIL, COL11A1, COL15A1, COL18A1, COL1A1, COL1A2, COL24A1, COL27A1, COL4A2, COL5A1, COL8A1, COLEC12, COLQ, COMMD4, COMMD5, COMMD9, COPRS, COPS3, COPS4, COPS7A, COQ4, COX10, COX11, COX14, COX19, COX8C, CPA6, CPEB1, CPSF7, CRABP2, CRACDL, CRAMP1, CRB1, CREB3L2, CREB5, CRHR1, CRIP3, CRISP3, CRLF3, CRTC2, CRX, CRYBB1, CS, CSAG1, CSAG3, CSF3R, CSN3, CSRNP1, CSTF2T, CSTPP1, CT45A6, CT45A8, CT45A9, CT47A1, CT47B1, CT55, CTNND1, CTSS, CTU2, CUL2, CUL9, CWF19L1, CXCL12, CYB561A3, CYB5D1, CYB5R1, CYBA, CYBB, CYP2D6, CYP2W1, CYP4F3, CYP51A1, CYS1, DACT1, DAPK1, DAPK2, DBNDD2, DBX2, DCAF8L2, DCC, DCLK2, DCPS, DCT, DCTN1, DCTN3, DCTN6, DDIT3, DDX1, DDX20, DDX28, DDX42, DDX51, DDX54, DDX55, DDX56, DDX60L, DEFB103A, DEFB105A, DEFB105B, DEFB107A, DEFB107B, DEFB116, DEFB134, DENND11, DENND2B, DEPDC1B, DEPDC5, DES, DET1, DFFB, DGCR6, DGCR6L, DGKD, DGKE, DGKZ, DHCR24, DHFR2, DHRS1, DHX35, DHX58, DICER1, DIP2C, DIRAS3, DISP2, DKK2, DLGAP5, DLL3, DLST, DLX2, DMP1, DMPK, DMRT2, DMRTC1, DNAAF11, DNAAF2, DNAH1, DNAH5, DNAJA3, DNAJB2, DNAJC17, DNAJC7, DNAJC9, DNASE2B, DNLZ, DNMT3A, DNPH1, DOCK11, DOCK2, DOK1, DOLPP1, DOP1B, DPEP1, DPPA3, DPYD, DRC10, DRC3, DRG1, DRP2, DSG1, DSPP, DTD2, DUSP10, DUSP12, DUSP14, DUSP15, DUSP16, DUSP2, DUSP4, DUSP5, DUSP8, DUT, DUX1, DUXA, DYM, DYNC1LI1, DYNLL2, DYRK1B, E2F8, ECI1, ECM1, EDAR, EDC3, EDC4, EDEM1, EEF1B2, EEIG1, EFCAB11, EFCAB9, EFEMP1, EFHC2, EFHD1, EFR3B, EGFLAM, EGR3, EHD4, EHMT1, EIF2B3, EIF2B5, EIF2D, EIF3B, EIF3F, EIF5AL1, ELAC1, ELF3, ELK3, ELL3, ELMO3, ELN, ELOA, ELOVL1, EMC1, EMC9, EML5, EMP2, ENC1, ENPEP, EPB41L5, EPGN, EPHA3, EPHA4, EPHX2, EPHX4, EPM2AIP1, EPOR, ERBB4, ERLIN1, ERN1, ERP27, ERVV-1, ESD, ESS2, ETS2, ETV6, EVA1C, EVI5L, EVL, EVPL, EXO1, EXOC3L1, EXOSC2, EXOSC3, EXT1, F10, F11, F11R, F2RL3, FABP9, FAM107B, FAM114A2, FAM120AOS, FAM131B, FAM13C, FAM149B1, FAM153A, FAM161A, FAM163A, FAM167B, FAM168A, FAM177A1, FAM216A, FAM221A, FAM221B, FAM24A, FAM43A, FAM86B2, FASTKD3, FBL, FBLN2, FBN3, FBXL3, FBXO2, FBXO32, FBXO33, FBXO39, FBXO4, FBXO42, FBXO45, FCHO1, FDXR, FEN1, FER1L6, FGD3, FGF5, FGF8, FGFBP3, FHL1, FHL3, FIBCD1, FIBIN, FIGNL1, FILIP1L, FITM2, FLCN, FLNA, FLNC, FLT3LG, FMN1, FNDC1, FNTB, FOLR2, FOS, FOSB, FOSL1, FOXB1, FOXB2, FOXC2, FOXD1, FOXF1, FOXF2, FOXI2, FOXN3, FOXRED2, FOXS1, FPR1, FPR2, FRAS1, FRMPD4, FRRS1, FSAF1, FSCB, FTCDNL1, FTSJ1, FTSJ3, FUCA1, FUOM, FUT7, FXN, FYB2, FZD1, FZD2, FZD7, GAA, GAB4, GABPA, GABPB1, GABRD, GABRP, GABRR2, GADD45B, GAGE2B, GALC, GALNT11, GALNT16, GALNTL6, GALT, GANC, GAP43, GAR1, GARIN1B, GATA2, GATA3, GATA4, GBP4, GCFC2, GCGR, GCKR, GCN1, GCSH, GDA, GDAP1, GDAP1L1, GDF2, GDPD5, GET1, GFER, GFOD2, GFRA1, GGACT, GGTLC1, GIMAP1-GIMAP5, GIMAP2, GIMAP4, GIMD1, GINS2, GLCCI1, GLI4, GLIPR2, GLTPD2, GLYATL2, GLYCTK, GMDS, GMPPB, GNA12, GNGT1, GNL2, GNL3L, GOLGA2, GOLGA6B, GOLGA6L4, GOLGA8A, GOLGA8B, GOT2, GP1BA, GPAT3, GPATCH1, GPI, GPNMB, GPR150, GPR37, GPR75, GPRASP2, GPRASP3, GPRC5A, GPRC5C, GPS2, GPX1, GRAMD1C, GRB7, GREB1L, GRHL1, GRIA4, GRIN1, GRIN3B, GRK5, GRK7, GRXCR1, GSAP, GSR, GSTA4, GSTM3, GSTT2, GSX1, GSX2, GTF2A1L, GTF3C1, GTF3C5, GTPBP8, GTSF1L, GYG1, GZMK, H1-0, H1-2, H1-5, H2AB3, H2AC11, H2AC12, H2AC13, H2AC16, H2AC17, H2AC21, H2AC8, H2AX, H2BC11, H2BC14, H2BC17, H2BC3, H3C1, H3C13, H3C15, H3C2, H3C3, H4C1, H4C11, H4C12, H4C13, H4C14, H4C15, H4C2, H4C3, H4C4, H4C5, H4C6, H4C8, HACD4, HADH, HAMP, HARS1, HAS1, HAS2, HAUS2, HBA1, HBEGF, HCAR2, HCFC1R1, HCLS1, HDAC10, HDGFL2, HDIP1, HDLBP, HEATR3, HELB, HELZ2, HES1, HEY2, HEYL, HGD, HGSNAT, HHAT, HIGD1B, HIP1R, HIPK1, HK3, HLA-B, HLA-DMA, HLA-DRA, HLA-F, HLTF, HMBS, HMGCS2, HMOX1, HNRNPA3, HNRNPCL1, HOMER3, HOXA13, HOXC11, HOXD12, HOXD4, HPCA, HR, HRG, HRH3, HS3ST3A1, HSD11B1, HSD17B1, HSD3B1, HSD3B7, HSF2BP, HSP90B1, HSPA14, HSPA1B, HSPA6, HSPB2, HTR1D, HTR3B, HTR3E, HTRA1, HTRA3, HYAL2, HYLS1, HYOU1, IAPP, ICAM3, ID1, ID3, ID4, IER2, IER5L, IFI27, IFI44L, IFI6, IFIH1, IFITM1, IFITM5, IFNA16, IFNA4, IFNGR1, IFNL3, IFT172, IFT20, IFT54, IFT57, IGF1R, IGIP, IKBKG, IKZF3, IKZF4, IL12A, IL13, IL13RA2, IL15, IL15RA, IL17B, IL19, IL1R1, IL22RA1, IL23A, IL31, IL34, IL36R, IL7R, IMMP1L, IMP3, IMPDH1, INCENP, INF2, INKA1, INPP5A, INPP5J, INSYN1, INTS1, INTS11, INTS9, IPO11, IQCE, IQCF3, IQCN, IQGAP2, IQGAP3, IRF1, IRF2BP2, IRF2BPL, IRF4, IRF7, ISM1, ISYNA1, ITFG2, ITGA2, ITGA9, ITGB1BP1, ITGB2, ITGB3, ITIH1, ITIH5, ITLN1, ITPR3, ITPRID2, IVD, IZUMO2, JAGN1, JAK2, JAKMIP2, JDP2, JMY, JPH2, JPT1, JUNB, JUND, KALRN, KAT2B, KAT5, KAT6B, KATNA1, KBTBD12, KCNB1, KCNH3, KCNIP4, KCNK13, KCNQ2, KCTD11, KCTD16, KCTD2, KCTD3, KCTD8, KCTD9, KDELR1, KDM1A, KDM6B, KGD4, KHDRBS3, KHK, KIAA0232, KIAA0319, KIAA1143, KIAA1217, KIAA1328, KIAA1755, KIDINS220, KIF15, KIF1C, KIF20A, KIF24, KIF2C, KIF4A, KIF5A, KIF7, KIFAP3, KIFC1, KIFC3, KIN, KLF10, KLF16, KLF3, KLF6, KLF9, KLHL24, KLK10, KLK11, KLK3, KLK4, KLRF1, KNCN, KNG1, KPNA4, KPRP, KRT17, KRT18, KRT222, KRT34, KRT35, KRT73, KRT78, KRTAP10-6, KRTAP10-7, KRTAP12-1, KRTAP19-7, KRTAP2-4, KRTAP26-1, KRTAP3-3, KRTAP5-1, KRTAP5-5, KRTAP5-8, KRTAP6-2, L3MBTL4, LACRT, LACTBL1, LAMTOR3, LANCL2, LAP3, LARP4B, LAS1L, LCE2D, LDHAL6A, LDLR, LDOC1, LETMD1, LEUTX, LFNG, LGALS3, LGALS7, LHPP, LIFR, LIG4, LIMD2, LIN9, LIPG, LIPT1, LITAF, LMCD1, LMF1, LMF2, LMNB2, LMNTD1, LMO7, LOC102724197, LONRF3, LOXL3, LPA, LPAR3, LPCAT3, LPL, LRBA, LRCH2, LRFN5, LRIG3, LRMDA, LRP4, LRRC14, LRRC17, LRRC20, LRRC37A2, LRRC8A, LRRC8C, LRRTM2, LRRTM3, LSM11, LSMEM2, LTB4R, LTBP1, LTBP2, LTV1, LUC7L, LUM, LUZP4, LY6D, LY6G6D, LY6K, LY86, LYPD5, LYPD6, LYRM2, LYSET, LYSMD2, LZTS1, MAD2L1, MAGEA2, MAGEC3, MAGED1, MAGEF1, MAK, MAML3, MAN2C1, MANSC4, MAOB, MAP10, MAP2K3, MAP3K15, MAP3K9, MAPK4, MAPK8IP3, MARF1, MARK2, MARVELD3, MAS1L, MASP1, MAST2, MATN2, MB, MB21D2, MBD3, MBD3L5, MBOAT7, MCEE, MCF2L, MCM10, MCM3AP, MCOLN3, MCRIP1, MED16, MED29, MED31, MEFV, MEI1, MEMO1, MESP1, MEST, METRNL, METTL14, MEX3B, MFSD6L, MGAT4A, MGAT5B, MGMT, MGST3, MIA2, MIB1, MIB2, MICAL1, MICAL3, MID1, MIDN, MIEF2, MIGA1, MINK1, MIPOL1, MIS18A, MIXL1, MLH3, MLLT3, MLXIP, MLYCD, MMAB, MMP10, MMP24, MMP27, MMP3, MOG, MORN2, MORN4, MOS, MPC1, MPI, MPP3, MRGBP, MRGPRD, MRGPRX4, MRPL12, MRPL16, MRPL19, MRPL2, MRPL21, MRPL24, MRPL3, MRPL32, MRPL39, MRPL43, MRPL48, MRPL50, MRPL55, MRPS11, MRPS24, MRPS5, MRS2, MRTFA, MRTO4, MS4A12, MSH2, MSRB2, MT-ND3, MT1F, MT1HL1, MTARC1, MTERF4, MTHFD1L, MTM1, MTMR3, MTMR8, MVP, MX1, MYBL1, MYCL, MYH14, MYH2, MYH3, MYH9, MYL3, MYO1A, MYO1F, MYO7B, MYO9A, MYO9B, MYOCD, MYSM1, MYT1L, MZT2A, N4BP2L1, NAA25, NAALADL2, NAB1, NAB2, NABP1, NAGK, NAIP, NANOS3, NAP1L1, NAP1L3, NAPRT, NAT8, NAT9, NCAPD2, NCAPD3, NCAPG, NCBP2AS2, NCEH1, NCF1, NCF2, NCKAP5, NCOA2, NCOA6, NCR1, NCS1, NDC80, NDEL1, NDN, NDP, NDST4, NDUFA10, NDUFA13, NDUFA6, NDUFAF2, NDUFAF6, NDUFB2, NDUFC1, NDUFS3, NDUFS7, NEIL2, NEIL3, NELFE, NEUROD6, NFKB1, NFKBIA, NFKBIB, NFS1, NHLRC4, NHSL2, NHSL3, NIPA2, NIPAL3, NIPSNAP3A, NISCH, NIT2, NKAIN2, NKAP, NKG7, NKX6-2, NLGN3, NLGN4X, NLRP11, NMB, NME6, NME9, NMS, NOC3L, NOCT, NOL6, NOSIP, NOVA2, NPEPL1, NPHP1, NPM1, NPNT, NPPC, NPR2, NPS, NPTX2, NPY1R, NPY4R, NR1H2, NR1H3, NR1I2, NR2F1, NR3C2, NR4A1, NR4A2, NRM, NRSN2, NSDHL, NSMCE4A, NTN3, NTN5, NTS, NUDT10, NUDT2, NUDT9, NUFIP1, NUP160, NUP35, NUSAP1, NUTM1, NUTM2B, NXN, OARD1, OASL, OBI1, OBP2A, OGA, OLFML2A, OMD, OOSP2, OPN1LW, OPN1SW, OR10A7, OR10C1, OR10H1, OR10P1, OR12D3, OR13C2, OR1E1, OR1I1, OR2B6, OR2L3, OR2T3, OR2T6, OR4A15, OR4C3, OR4E2, OR4N5, OR51B4, OR52E2, OR52E8, OR52I1, OR52M1, OR52N2, OR52R1, OR5AR1, OR5D16, OR5H2, OR5I1, OR5T1, OR6C74, OR6X1, OR8D2, OR9K2, ORC6, OSBP2, OSBPL5, OSCAR, OSCP1, OSR2, OTOA, OTOL1, OTOR, OTUD1, OTUD7B, OXTR, P2RY1, P3H2, PAAF1, PABPN1L, PACS1, PACS2, PACSIN3, PADI4, PAGE1, PAK1, PAK6, PALM2AKAP2, PALM3, PALMD, PANK4, PANO1, PAQR4, PAQR7, PARP1, PARP16, PARVB, PAXX, PBK, PBX3, PBX4, PC, PCBD2, PCBP1, PCDH12, PCDHB13, PCDHB5, PCGF6, PCK2, PCMT1, PCOLCE, PCSK6, PCYOX1L, PCYT1A, PDE10A, PDE4D, PDE5A, PDGFRB, PDGFRL, PDLIM2, PDZRN3, PEBP1, PELO, PELP1, PEX39, PFAS, PGAM4, PGBD4, PGP, PHACTR3, PHC2, PHF13, PHF2, PHF7, PHF8, PHKB, PHLDB1, PHYHIP, PIEZO1, PIF1, PIGH, PIGU, PIK3C2B, PILRB, PIM1, PIM3, PIMREG, PIN4, PIP4K2C, PIP4P2, PIP5KL1, PIRT, PITHD1, PITPNM2, PITX3, PIWIL1, PKD1L3, PKDCC, PKIA, PKIG, PKP1, PLA2G4A, PLA2G4C, PLA2G4F, PLAAT4, PLAGL2, PLAU, PLCB2, PLCB3, PLCB4, PLCD4, PLCXD1, PLCXD3, PLD1, PLEC, PLEKHA2, PLEKHA4, PLEKHG4, PLEKHH1, PLEKHO1, PLK1, PLN, PLPP1, PMAIP1, PMVK, PNCK, PNKP, PNMA8B, PNO1, PNPLA2, PNPLA7, PODNL1, PODXL, POFUT1, POGLUT1, POGZ, POLD1, POLD2, POLDIP2, POLE, POLE2, POLR1E, POLR3F, POMC, POMT1, POMT2, POP1, POR, POTEH, POU5F1B, PPA1, PPA2, PPARGC1B, PPDPF, PPEF2, PPFIA1, PPFIA3, PPIAL4G, PPIL1, PPIP5K1, PPM1J, PPP1CB, PPP1R12B, PPP1R13B, PPP1R15A, PPP1R16A, PPP1R16B, PPP1R1B, PPP1R3D, PPP1R7, PPP1R8, PPP2CB, PPP2R5B, PPRC1, PPY, PRAC1, PRAMEF2, PRAMEF25, PRAMEF7, PRB2, PRC1, PRDM11, PRDM13, PRDM14, PRDM15, PRH1, PRIM1, PRKAR1B, PRKCD, PRKCZ, PRKD1, PRKG1, PRKX, PRM3, PRMT6, PROB1, PRODH, PROM1, PROSER2, PROSER3, PRPF18, PRR11, PRR15, PRR16, PRR5L, PRR7, PRRT2, PRSS12, PRSS23, PRSS36, PRSS58, PRTN3, PRXL2C, PSAPL1, PSCA, PSG1, PSG11, PSMB10, PSMB5, PSMC4, PSMC5, PSMD3, PSMF1, PSMG1, PSPH, PSRC1, PTCD1, PTCD3, PTCH1, PTDSS1, PTER, PTF1A, PTGDS, PTGER4, PTGR2, PTHLH, PTK6, PTPN2, PTPN22, PTPRE, PTPRH, PTPRR, PTPRT, PTRHD1, PTTG1, PUF60, PUM3, PUSL1, PXYLP1, PYCARD, PYGL, QPCTL, QPRT, QRICH1, QTGAL, R3HDM4, RAB11FIP3, RAB26, RAB30, RAB31, RAB33B, RAB35, RAB39B, RAB41, RAB42, RAB43, RAB44, RAB5B, RAB6C, RAB7B, RABGEF1, RABGGTB, RAD54L2, RAE1, RAET1L, RAMP1, RAP1GAP2, RAPGEF1, RAPGEF5, RARA, RASA3, RBBP8, RBFA, RBFOX1, RBM14, RBM14-RBM4, RBM17, RBM25, RBM3, RBM39, RBM48, RBM7, RBMS1, RBMS2, RBMY1F, RBPJL, RCC1, RD3L, RDH5, RDM1, REEP1, REEP6, REG1A, RELB, REM1, REPIN1, RFC2, RFPL2, RFX2, RFX4, RGCC, RGR, RGS20, RGS6, RHOD, RHOH, RHOJ, RHOU, RHOXF2B, RIC3, RIF1, RIGI, RILPL2, RIMBP3, RINL, RIOK1, RMDN2, RMP64, RNASE2, RNASE9, RNASET2, RNF114, RNF144A, RNF150, RNF175, RNF185, RNF223, RNF224, RNF31, RNF41, RNMT, RNPS1, ROM1, ROPN1L, RORB, RPA1, RPA2, RPEL1, RPL39L, RPL4, RPL7A, RPP38, RPS25, RPS6KA1, RPS6KC1, RPSA2, RPUSD3, RPUSD4, RRAD, RRAS2, RRM2, RRP1, RRP12, RRP7A, RRP8, RRS1, RSBN1, RSF1, RSPH10B2, RSPH3, RSPO3, RSRC1, RSRC2, RTN2, RTN4, RTN4R, RUMY1, RUNX1T1, RXRA, S100A13, S1PR2, SACK1B, SACK1D, SACK1G, SAFB, SAFB2, SAG, SAMD1, SAMM50, SAP30, SAR1A, SART1, SASH3, SAV1, SAXO4, SCAMP5, SCARA3, SCARF1, SCGB1C1, SCN1A, SCN3A, SCP2, SCYL1, SDF2L1, SDHAF2, SDR42E1, SDSL, SEC23A, SEC31B, SELENBP1, SELENOI, SEMA3D, SEMA4F, SEMA6C, SEPTIN4, SERHL2, SERINC2, SERPINA1, SERPINA12, SERPINA2, SERPINB10, SERPINB5, SERPINB7, SERTAD1, SERTAD4, SESN1, SETD4, SETD6, SF1, SF3B2, SFRP2, SFTA2, SFTPA1, SFXN4, SFXN5, SGMS2, SGTB, SH2D1A, SH3BGRL2, SH3BP1, SH3RF1, SH3RF2, SH3RF3, SHB, SHC2, SHCBP1, SHFL, SHISAL2A, SHISAL2B, SHMT1, SIAH1, SIK1, SIK3, SIRAL2, SIRPD, SIRT4, SIX1, SKAP1, SLC10A1, SLC10A3, SLC11A1, SLC12A4, SLC12A5, SLC13A4, SLC13A5, SLC16A1, SLC16A2, SLC16A6, SLC16A9, SLC17A9, SLC22A13, SLC22A2, SLC22A5, SLC22A7, SLC25A1, SLC25A14, SLC25A21, SLC25A26, SLC25A30, SLC26A6, SLC27A4, SLC29A3, SLC2A10, SLC2A4, SLC2A6, SLC2A8, SLC35D3, SLC37A4, SLC38A2, SLC38A7, SLC38A9, SLC39A5, SLC41A2, SLC43A1, SLC45A2, SLC45A4, SLC49A3, SLC52A3, SLC5A2, SLC5A3, SLC5A5, SLC66A2, SLC6A15, SLF2, SLFN11, SLIT1, SMAP1, SMC6, SMCO4, SMCR8, SMDT1, SMG1, SMG9, SMIM10L1, SMIM10L2B, SMIM14, SMIM43, SMPD4, SMR3A, SMTN, SMYD4, SNAPC2, SNAPC4, SNAPIN, SNCA, SNIP1, SNX19, SNX32, SNX4, SNX8, SOAT1, SORBS1, SORBS3, SORD, SOST, SOWAHB, SOWAHC, SOX1, SOX5, SP2, SP5, SP6, SPAG11B, SPAG7, SPANXN4, SPATA31A5, SPATA31C1, SPATA33, SPATC1L, SPATS1, SPATS2, SPC25, SPCS2, SPIN4, SPINK5, SPINK8, SPIRE2, SPMIP2, SPNS3, SPPL2C, SPRING1, SPRTN, SPRY2, SPRYD3, SPX, SPZ1, SRF, SRP19, SRP54, SRRT, SRSF6, SRXN1, SSBP4, SSMEM1, SSR4, SSTR5, SSUH2, ST8SIA5, STAC2, STAC3, STAG3, STAR, STARD8, STAT6, STC1, STH, STIMATE, STIMATE-MUSTN1, STK32B, STK36, STK4, STKLD1, STRIP2, STX10, STX1B, STX5, SUCLA2, SUDS3, SULT1A2, SULT1C4, SUPT20HL1, SURF2, SURF4, SV2A, SVIP, SYCE1L, SYCE2, SYN2, SYNDIG1, SYNPO, SYPL2, SYTL3, SYTL4, TACC3, TACR2, TAF1, TAF1C, TAF3, TAFA5, TAGLN3, TAOK3, TARBP1, TARDBP, TAS2R3, TAS2R30, TAS2R4, TAX1BP3, TBATA, TBC1D10A, TBC1D22B, TBC1D24, TBC1D31, TBC1D3K, TBCK, TBL3, TBX1, TBX5, TBXAS1, TCAF2, TCEAL2, TCEAL3, TCEAL5, TCEANC2, TCERG1, TCERG1L, TCF20, TCF25, TCF4, TCHHL1, TCHP, TCN2, TCP11, TDRD12, TEAD4, TECPR2, TEDC1, TEKT5, TET1, TET3, TEX2, TFAP2D, TGIF2, TGM4, THAP2, THBS3, THEM5, THNSL1, THOC6, THRAP3, THSD4, THUMPD2, THY1, TICAM1, TICRR, TIMM50, TIMM8A, TIMP3, TINF2, TK1, TK2, TKT, TKTL1, TLL2, TM4SF5, TM6SF2, TM9SF1, TMC7, TMEM106A, TMEM108, TMEM116, TMEM121B, TMEM139, TMEM140, TMEM18, TMEM219, TMEM233, TMEM238, TMEM244, TMEM250, TMEM268, TMEM270, TMEM272, TMEM44, TMEM45A, TMEM59L, TMEM72, TMEM79, TMEM86A, TMEM97, TMEM98, TMOD2, TMPO, TMX4, TNFRSF12A, TNFRSF19, TNFSF14, TNFSF9, TNIP3, TNPO2, TNXB, TOB2, TOM1L1, TOMM22, TOP1MT, TOX, TP53TG3D, TPD52, TPGS1, TPMT, TPTE, TPTE2, TPX2, TRA2A, TRA2B, TRABD2A, TRAF2, TRAF3IP2, TRAFD1, TRAIP, TRAP1, TRAPPC2, TRAPPC4, TREM1, TREM2, TRIL, TRIM11, TRIM27, TRIM41, TRIM5, TRIM52, TRIM54, TRIM58, TRIM63, TRIM64C, TRIML2, TRIO, TRMT10A, TRMT13, TRMT61B, TRMU, TROAP, TRPS1, TRPV4, TSACC, TSEN34, TSEN54, TSNAX, TSPAN11, TSPAN12, TSPAN33, TSPAN4, TSPYL4, TST, TTC13, TTC21B, TTC22, TTC9, TTC9C, TTI2, TTLL10, TTLL6, TTYH2, TUBA3C, TUBA4B, TUBB3, TUBB8, TUBD1, TUBGCP2, TUBGCP3, TUBGCP6, TUFT1, TXLNA, TXNL4B, TXNRD2, TXNRD3, TYW2, U2AF1, UBALD1, UBE2C, UBE2E3, UBE2L6, UBE2NL, UBE2QL1, UBE2S, UCP2, UFSP2, UGT8, UHRF1, UIMC1, UMPS, UNC5CL, UNC93A, UNCX, UPF3B, UPK1A, UQCC3, UQCRFS1, UQCRHL, URGCP, UROC1, USE1, USP13, USP15, USP17L23, USP18, USP36, USP37, USP4, USP5, USP9X, USP9Y, UTP14A, UVSSA, VAPA, VAV2, VBP1, VEGFD, VGF, VIM, VLDLR, VN1R1, VN1R2, VOPP1, VPS13C, VPS37D, VPS51, VPS72, VRK1, VRK2, VRTN, VSIG2, VSNL1, VSTM1, VTI1A, VWA7, WARS2, WASHC4, WDR55, WDR81, WFDC12, WFIKKN1, WHRN, WIPF2, WNK1, WNK4, WNT4, WNT5B, WNT7B, WNT9B, WWC1, WWC3, XAGE1B, XCR1, XDH, XPA, XYLT1, YEATS4, YIPF2, YWHAG, ZACN, ZBED1, ZBED3, ZBED5, ZBED8L, ZBTB12, ZBTB17, ZBTB34, ZBTB41, ZBTB45, ZBTB46, ZC3H18, ZC3HAV1, ZC3HAV1L, ZCCHC18, ZDHHC11B, ZDHHC3, ZFAT, ZFP28, ZFP36L1, ZFPL1, ZFR2, ZFYVE26, ZGRF1, ZIM3, ZKSCAN7, ZMPSTE24, ZMYM1, ZMYND11, ZNF114, ZNF133, ZNF14, ZNF142, ZNF143, ZNF154, ZNF16, ZNF160, ZNF18, ZNF185, ZNF197, ZNF200, ZNF205, ZNF248, ZNF268, ZNF296, ZNF316, ZNF33A, ZNF354A, ZNF354C, ZNF367, ZNF423, ZNF44, ZNF443, ZNF503, ZNF546, ZNF547, ZNF550, ZNF559-ZNF177, ZNF561, ZNF565, ZNF586, ZNF587, ZNF587B, ZNF593, ZNF595, ZNF618, ZNF620, ZNF626, ZNF641, ZNF655, ZNF660, ZNF665, ZNF679, ZNF697, ZNF703, ZNF735, ZNF737, ZNF746, ZNF768, ZNF780A, ZNF780B, ZNF783, ZNF79, ZNF793, ZNF836, ZNF844, ZNF852, ZNF875, ZNF888, ZPLD1, ZSCAN1, ZSCAN2, ZSCAN21, ZSCAN26, ZSWIM3, ZWILCH, ZWINT, ZXDB, ZYG11A, ZYX, ZZZ3
